Paper: PMC9987104
Source: Rummagene, which extracts columns of genes from supplementary tables. Genes are given as human symbols even where the study used another organism, and not in the table's order.

Column: 13578_2023_997_MOESM5_ESM.xlsx-Sheet1-Unnamed_1
Caption: Primers used in this study were synthesized by Sangon Biotech (Shanghai, China) (Additional file **5**)  Additional file 5: Table S2. The sequences of primers used in this study
Genes (11): TMEM97, GAPDH, CDCA2, PABPN1, ATP6AP2, REPIN1, PIGG, AACS, ZNF777, PTCD1, CCND3

Column: 13578_2023_997_MOESM4_ESM.xlsx-Sheet1-Table_S1_94_potential_APA_regulators
Caption: Ontology (GO), including mRNA processing (GO: 0006397), RNA binding (GO: 0003723), and Nucleus (GO: 000563**4**)  Additional file 4: Table S1. 94 potential APA regulators
Genes (41): CELF6, SNRNP70, RAVER1, PABPC1, SF3A2, ZRANB2, SNRPN, PABPN1, SNRPA, TRA2A, KDM1A, ACIN1, PTBP2, ARL6IP4, ARB2A, ZRSR2, PCF11, AFF2, DDX17, TIA1, ESRP2, YTHDC1, SAFB2, LSM7, LUC7L3, CIRBP, SNRNP35, HNRNPA1, AKAP8L, SAFB, TCERG1, RBM3, SRRT, CPSF1, RBM6, PCBP4, GPATCH1, LUC7L, SF3B1, PRKRIP1, RBM5

Column: 13578_2023_997_MOESM4_ESM.xlsx-Sheet1-Unnamed_1
Caption: Ontology (GO), including mRNA processing (GO: 0006397), RNA binding (GO: 0003723), and Nucleus (GO: 000563**4**)  Additional file 4: Table S1. 94 potential APA regulators
Genes (53): METTL14, RNMT, SNRNP40, RBM41, CPSF2, NONO, SF3B3, PAPOLA, HNRNPU, SRPK2, CSTF2, SNIP1, BARD1, SNRPC, DDX23, CDC5L, SF3B2, JMJD6, ZC3H14, SF3A3, ADAR, ISY1, RNF20, RBM17, STRAP, SNW1, THOC3, HNRNPK, RBM28, MAGOHB, EFTUD2, PRPF4, WBP11, RBMX2, SETX, DHX8, CELF1, SF3B5, DBR1, NUDT21, RBM7, FXR1, ALKBH5, NCBP1, EIF4A3, XRN2, HNRNPR, DHX9, HTATSF1, HNRNPA2B1, HSPA8, KIN, SF3A1
